Paper: PMC5828108
Source: Rummagene, which extracts columns of genes from supplementary tables. Genes are given as human symbols even where the study used another organism, and not in the table's order.

Column: mp201788x7.docx-0-Associated_gene; mp201788x6.docx-0-Associated_gene; mp201788x5.docx-0-Associated_gene
Caption: Click here for additional data file
Genes (12): ANKRD50, BLTP3A, CCKAR, CRB1, DIP2A, MYO1D, OPCML, PATE3, PRKG1, SAMD5, VWC2, WDR11
